Paper: PMC6500157 (part 2 of 2)
Source: Rummagene, which extracts columns of genes from supplementary tables. Genes are given as human symbols even where the study used another organism, and not in the table's order.

Column: pnas.1902649116.sd03.xlsx-Sheet1-hgnc_symbol
Genes (2176): AAAS, AAGAB, AAMP, AAR2, AARS1, AASDHPPT, AATF, ABCB1, ABCD4, ABCF2, ABCF3, ABHD13, ABHD3, ABHD6, ABI1, ABI3, ABITRAM, ABLIM1, ABRAXAS2, ABT1, ACAA1, ACAA2, ACAD11, ACADM, ACADVL, ACAP1, ACAT1, ACLY, ACO2, ACOT7, ACOX3, ACP2, ACSL3, ACSL5, ACTA2, ACTL6A, ACTN1, ACTR10, ACTR1A, ACTR1B, ACTR2, ACTR3, ACTR6, ACTR8, ADAM10, ADAM19, ADAM8, ADAR, ADAT1, ADD3, ADGRG5, ADH5, ADIPOR1, ADK, ADORA2A, ADPGK, ADPRS, ADRB2, ADSL, AEN, AFF4, AGA, AGK, AGPAT2, AGTPBP1, AGTRAP, AHNAK, AIM2, AIP, AK4, AKAP13, AKAP17A, AKAP8L, AKIRIN1, AKR1A1, AKR1B1, AKTIP, ALAS1, ALDH18A1, ALDH9A1, ALDOC, ALG12, ALG2, ALG3, ALG5, ALG6, ALG8, ALKBH3, ALKBH5, ALOX5AP, AMZ2, ANAPC13, ANAPC4, ANAPC5, ANAPC7, ANKFY1, ANKRA2, ANKRD13C, ANKRD17, ANKRD27, ANKRD54, ANKZF1, ANXA1, ANXA11, ANXA2, ANXA4, ANXA5, ANXA6, ANXA7, AOAH, AP1S2, AP2M1, AP3B1, AP3M1, AP3M2, AP3S1, AP4B1, AP5M1, APBB1, APEX1, API5, APLP2, APMAP, APOL3, APTX, AQP3, AQR, ARAF, ARAP2, ARF4, ARFGAP2, ARFGAP3, ARFGEF2, ARFIP1, ARHGAP15, ARHGAP25, ARHGAP30, ARHGEF3, ARID4A, ARID4B, ARID5A, ARID5B, ARL1, ARL2BP, ARL5A, ARL6IP5, ARL6IP6, ARL8B, ARMC1, ARMC8, ARMCX3, ARPC5, ARRDC3, ARSA, ARV1, ASAH1, ASB1, ASB6, ASCC2, ASF1A, ASH1L, ASH2L, ASNS, ASNSD1, ASTE1, ATAD1, ATF4, ATF7IP, ATG101, ATG16L1, ATG16L2, ATG3, ATG4A, ATG4B, ATG5, ATG9A, ATIC, ATP1A1, ATP1B3, ATP2B1, ATP2B4, ATP5F1A, ATP5F1C, ATP5PB, ATP6AP1, ATP6AP2, ATP6V0B, ATP6V0D1, ATP6V0E1, ATP6V1B2, ATP6V1C1, ATP6V1D, ATP6V1E1, ATP6V1H, ATPAF2, ATRN, ATRX, ATXN10, ATXN7L3B, AVL9, AZIN1, B3GALT2, B4GALT3, B4GALT4, BABAM2, BATF, BAZ1A, BAZ1B, BBX, BCAP31, BCAS2, BCKDK, BCL2A1, BCL6, BCLAF1, BCS1L, BECN1, BEX4, BFAR, BHLHE40, BID, BIN1, BIN2, BIRC2, BIRC3, BLCAP, BLM, BLMH, BLTP3B, BLVRA, BLZF1, BMAL1, BNIP2, BNIP3L, BPGM, BRAP, BRIX1, BRMS1, BRWD1, BSCL2, BSDC1, BST2, BTBD10, BTG2, BTG3, BTN2A1, BUB3, BUD23, BYSL, BZW1, BZW2, C10orf88, C11orf58, C12orf75, C17orf75, C19orf12, C1GALT1C1, C21orf91, C2orf42, C3AR1, C3orf38, C5orf15, C5orf22, C6orf47, C9orf78, CA2, CADM1, CALCOCO1, CALHM2, CALU, CANX, CAPG, CAPN1, CAPN2, CAPZA2, CARS1, CASC3, CASP3, CASP4, CASP7, CAT, CBLB, CBLL1, CBR1, CCAR2, CCDC22, CCDC47, CCDC82, CCDC86, CCDC91, CCDC93, CCL20, CCL3, CCL4, CCL5, CCNC, CCND3, CCNDBP1, CCNG1, CCNH, CCNI, CCNL1, CCNL2, CCR1, CCR2, CCR5, CCR7, CCRL2, CCT2, CCT3, CCT4, CCT5, CCT6A, CCT7, CCT8, CD164, CD2, CD226, CD244, CD247, CD27, CD274, CD40LG, CD44, CD46, CD48, CD5, CD55, CD6, CD68, CD69, CD79B, CD83, CD8B, CD96, CDC123, CDC14A, CDC27, CDC37, CDC37L1, CDC42EP3, CDC42SE1, CDC50A, CDC7, CDC73, CDCA4, CDIPT, CDK16, CDK17, CDK5RAP1, CDK5RAP3, CDK6, CDKN1A, CDKN2AIP, CDS2, CEBPG, CELF2, CENPL, CENPT, CEP57, CEP95, CETN2, CFAP20, CFAP97, CGRRF1, CHCHD3, CHD8, CHD9, CHMP2A, CHMP2B, CHMP5, CHORDC1, CHPF, CHST12, CHTOP, CIAPIN1, CISH, CLDND1, CLEC2D, CLINT1, CLIP1, CLIP4, CLK1, CLK3, CLK4, CLP1, CLPTM1, CMAS, CMPK2, CMTM6, CMTM7, CMTR2, CNBP, CNDP2, CNN2, CNOT11, CNOT8, CNPY3, CNST, CNTRL, COG2, COG4, COG5, COG6, COLQ, COMMD10, COMMD7, COP1, COPA, COPB2, COPG1, COPS3, COPS4, COPS5, COPS6, COPS7A, COPS8, COPZ1, COQ5, COQ9, CORO1C, COTL1, COX7A2L, COXFA4L3, CPD, CPNE3, CPSF3, CRBN, CREB3, CREBL2, CRELD2, CRTAM, CRY1, CRYZ, CSDE1, CSE1L, CSF1, CSNK1G3, CST7, CSTF1, CSTF2, CSTF2T, CTC1, CTCF, CTLA4, CTNNA1, CTPS1, CTR9, CTSA, CTSC, CTSH, CTSO, CTSW, CUEDC2, CUL1, CUL2, CUL4A, CUTC, CWC22, CWC27, CXCR4, CXCR6, CXXC1, CYB5B, CYB5R1, CYBC1, CYC1, CYFIP2, CYLD, CYP20A1, CYRIB, CYTH4, CYTIP, DAP, DAP3, DARS1, DARS2, DAXX, DBNL, DCAF1, DCAF12, DCAF13, DCK, DCP1B, DCPH1, DCPS, DCTD, DCTN2, DDHD1, DDIT4, DDOST, DDX20, DDX24, DDX28, DDX39A, DDX3X, DDX3Y, DDX41, DDX49, DDX56, DDX60, DDX60L, DECR1, DEGS1, DENND1C, DENND2D, DENND4A, DERA, DERL1, DERL2, DGKA, DHCR7, DHPS, DHRS3, DHRS7, DHX15, DHX9, DIDO1, DIPK1A, DLD, DMAC2, DMAP1, DMTF1, DNAAF2, DNAJA1, DNAJA3, DNAJB1, DNAJB12, DNAJB6, DNAJB9, DNAJC3, DNAJC7, DNPEP, DNTTIP1, DNTTIP2, DOCK8, DOK2, DPAGT1, DPF2, DPH2, DPH3, DPH7, DPP4, DRAM2, DRC9, DRG1, DRG2, DTD1, DUSP1, DUSP10, DUSP12, DUSP14, DUSP2, DUSP4, DUSP6, DYNC1H1, DYNC1LI1, DYNC1LI2, DYNLT3, E2F4, E4F1, EBNA1BP2, EBP, ECHDC1, ECHS1, EED, EEF1G, EEFSEC, EFTUD2, EHD4, EI24, EID1, EIF2AK1, EIF2B1, EIF2B2, EIF2B4, EIF2B5, EIF2S1, EIF3A, EIF3D, EIF3I, EIF4A1, EIF4A2, EIF4A3, EIF4E2, EIF4H, EIF5, EIF6, EIPR1, ELAC2, ELF1, ELMO2, ELOA, ELOVL1, ELOVL4, ELP1, ELP2, EMC2, EMC7, EMG1, ENO2, ENOPH1, ENOX2, EOMES, EPM2AIP1, EPRS1, EPSTI1, ERAL1, ERAP1, ERAP2, ERC1, ERCC3, ERGIC3, ERLEC1, ERP29, ERP44, ESD, ETF1, EWSR1, EXOC2, EXOC5, EXOC6, EXOC7, EXOSC10, EXOSC7, EXOSC9, EXT2, EZH1, EZH2, FAAH2, FADD, FAF2, FAM114A2, FAM120AOS, FAM120B, FAM219B, FAM32A, FAM3C, FARS2, FARSA, FARSB, FAS, FASLG, FASTK, FASTKD2, FASTKD4, FBH1, FBXL3, FBXL5, FBXO21, FBXO22, FBXO3, FBXO34, FBXO38, FBXO42, FBXO7, FBXO8, FBXW5, FCMR, FCRL3, FDFT1, FDPS, FERMT3, FEZ1, FGD3, FGFR1OP2, FHIP2A, FIBP, FIG4, FKBP15, FKBP1A, FKBP4, FLOT1, FLOT2, FN3KRP, FNDC3A, FRMD4B, FTSJ1, FTSJ3, FUBP3, FUCA1, FUCA2, FURIN, FYCO1, FYN, G3BP1, GAB3, GABARAPL1, GABARAPL2, GABPB1, GADD45A, GALC, GALE, GALM, GALNT3, GALNT7, GART, GBA2, GBE1, GBP1, GBP2, GBP5, GCH1, GDE1, GDI2, GEMIN4, GET1, GFI1, GFM1, GFM2, GFUS, GGNBP2, GHITM, GIMAP2, GIMAP4, GIMAP5, GIMAP6, GIMAP7, GIMAP8, GIT2, GLA, GLE1, GLG1, GLIPR2, GLO1, GLOD4, GLRX, GLT8D1, GLUD1, GLUL, GMPPA, GMPR2, GNA13, GNA15, GNAI3, GNL1, GNL2, GNL3, GNLY, GNPAT, GNPDA1, GNPDA2, GOLGA4, GOLGA7, GOLGB1, GOLPH3, GOLPH3L, GOLT1B, GORAB, GORASP2, GOSR2, GOT1, GOT2, GPAA1, GPATCH2L, GPBP1, GPKOW, GPN3, GPR108, GPR132, GPR137B, GPR171, GPR18, GPR183, GPR65, GPS1, GPX7, GRAMD2B, GRAP2, GRB2, GRHPR, GRN, GRPEL1, GSDMD, GSKIP, GSS, GSTK1, GSTO1, GSTP1, GTF2B, GTF2E2, GTF3A, GTF3C1, GTF3C3, GTF3C5, GTPBP8, GUSB, GYG1, GZMA, GZMB, GZMH, GZMK, H2AZ1, HACD3, HACL1, HADHA, HADHB, HAPLN3, HAT1, HAUS1, HAX1, HBEGF, HBP1, HCCS, HCFC2, HCLS1, HDAC1, HDAC2, HDAC3, HDAC8, HDHD2, HDLBP, HEATR5B, HECTD1, HECTD3, HELB, HEMK1, HENMT1, HERC5, HERC6, HERPUD1, HEXA, HEXB, HGS, HGSNAT, HIBCH, HIF1A, HIGD1A, HK1, HLA-DPA1, HLA-DRA, HLA-DRB1, HM13, HMCES, HMG20A, HMGCL, HMGN4, HNRNPF, HNRNPK, HNRNPM, HNRNPR, HNRNPU, HOPX, HPGD, HPRT1, HPS1, HPS3, HSD17B10, HSD17B11, HSD17B4, HSF2, HSP90AB1, HSP90B1, HSPA13, HSPA14, HSPA5, HSPA9, HSPD1, HTATIP2, HTATSF1, HUWE1, IARS2, IBTK, ICAM1, ICOS, ID2, IDH1, IDH3B, IDH3G, IDI1, IFI16, IFI27, IFI30, IFI35, IFI44, IFI44L, IFI6, IFIH1, IFIT1, IFIT2, IFIT3, IFIT5, IFNG, IFNGR1, IFT46, IFT52, IFT57, IGBP1, IGFLR1, IK, IKZF3, IL10RA, IL15RA, IL16, IL18RAP, IL21R, IL23A, IL23R, IL27RA, IL2RA, IL2RB, IL7R, ILF2, ILK, IMMT, IMP3, IMP4, IMPA1, IMPDH2, ING3, INPP5D, INPP5K, INSIG1, INSIG2, INTS10, INTS11, INTS12, INTS13, INTS14, INTS4, INTS6L, IP6K2, IPO5, IQGAP1, IQGAP2, IRAG2, IRAK2, IRF2, IRF4, IRF7, IRF8, ISG15, ISOC1, ITFG1, ITFG2, ITGA4, ITGA5, ITGB1, ITGB1BP1, ITGB2, ITGB7, ITK, ITM2A, ITM2B, ITM2C, ITPR2, ITPRIPL1, ITSN2, IVNS1ABP, IWS1, JAGN1, JAK1, JAKMIP1, JAML, JKAMP, JMJD1C, JTB, KANSL2, KANSL3, KARS1, KAT6A, KAT7, KATNA1, KBTBD2, KBTBD4, KCNA3, KCNK6, KDM3A, KDM5A, KDM5B, KDM7A, KEAP1, KIAA0040, KIAA0319L, KIDINS220, KIF13B, KIF22, KIF3B, KIF5B, KIFAP3, KIFBP, KLF10, KLHDC2, KLHDC3, KLHL12, KLHL20, KLRB1, KLRG1, KLRK1, KMT5B, KPNA2, KRCC1, L3MBTL2, LAMP3, LAP3, LAPTM4A, LAPTM5, LAS1L, LAT, LBR, LCK, LCMT1, LDHB, LDLRAP1, LEO1, LGALS1, LGALS3, LGALS3BP, LGALS8, LIG3, LIPA, LITAF, LMAN1, LMAN2L, LMBR1, LMBRD1, LMNA, LPAR6, LPCAT3, LPXN, LRBA, LRIF1, LRRC14, LRRC40, LRRC41, LRRC8D, LSM14A, LSP1, LTA, LTA4H, LTAP1, LTB, LTN1, LTV1, LUZP1, LYAR, LYPLA1, LYPLA2, LYRM1, LYSMD2, LYST, MAD1L1, MADD, MAEA, MAF1, MAGED2, MAP1LC3B, MAP1S, MAP2K3, MAP2K4, MAP3K7, MAP3K8, MAP4, MAPK14, MAPKAP1, MAPKAPK3, MAPKAPK5, MAPRE1, MAPRE2, MARK3, MAT2A, MAT2B, MATR3, MBIP, MBP, MBTPS1, MCCC2, MCM3, MCM3AP, MCM5, MCM6, MCM7, MCM9, MCOLN2, MCRS1, MCUB, MDH1, MDH2, ME2, MEAF6, MED1, MED16, MED20, MED21, MED8, MEI1, METAP1, METTL13, METTL17, METTL18, METTL3, METTL9, MFAP1, MFF, MFN2, MFNG, MFSD1, MGAT1, MGAT2, MIA3, MICU1, MICU2, MIF4GD, MIOS, MIS12, MIS18A, MKRN1, MKRN2, MLEC, MLF2, MLH1, MLKL, MLX, MMADHC, MMD, MMGT1, MMS19, MMUT, MOAP1, MOCS2, MORC3, MORF4L2, MOSPD1, MOV10, MPDU1, MRFAP1, MRFAP1L1, MRM2, MRM3, MRPL15, MRPL3, MRPL35, MRPL37, MRPL42, MRPL49, MRPL50, MRPS10, MRPS18B, MRPS2, MRPS23, MRPS30, MRPS35, MRPS9, MRRF, MRS2, MSH2, MSL3, MSMO1, MSN, MSRB1, MTCH2, MTERF1, MTF2, MTHFD1, MTHFD2, MTMR14, MTMR2, MTMR6, MTRR, MTSS1, MTX2, MUL1, MX1, MX2, MYC, MYD88, MYG1, MYNN, MYO1F, N4BP2L1, N4BP2L2, NAA50, NADSYN1, NAE1, NAGA, NAMPT, NANS, NAP1L4, NARS1, NASP, NAT10, NAT9, NAXE, NBN, NBR1, NCALD, NCAPH2, NCBP2, NCK1, NCKAP1L, NCOA4, NCOR1, NCSTN, NDEL1, NDFIP2, NDUFA10, NDUFA9, NDUFAF1, NECAP1, NECAP2, NEDD1, NEK1, NELFCD, NELFE, NELL2, NEMF, NEU1, NFATC3, NFE2L2, NFKBIA, NFKBIE, NFYB, NGDN, NGLY1, NGRN, NHERF1, NIBAN1, NINJ1, NINJ2, NIPA2, NIT2, NKIRAS2, NKTR, NME7, NMRK1, NOAZFP, NOB1, NOL10, NOL11, NOL8, NOLC1, NOP2, NOP56, NOP58, NPAT, NPRL2, NQO2, NR1H2, NR3C1, NR4A2, NRBF2, NRBP1, NRDC, NSD1, NSDHL, NSFL1C, NSL1, NSMAF, NSMCE1, NSMCE2, NSMCE3, NT5DC1, NTAN1, NUB1, NUCLEOLIN, NUDC, NUDCD1, NUDT16L1, NUP107, NUP133, NUP160, NUP54, NUP85, NUP88, NUP93, NXF1, NXT1, OARD1, OAS1, OAS2, OAS3, OASL, OAT, OAZ2, OBI1, OCIAD1, ODC1, ODF2, ODR4, OFD1, OGA, OLA1, ORC3, ORC5, ORMDL1, OS9, OSBPL3, OSBPL9, OSER1, OSM, OSTC, OSTF1, OSTM1, OTULINL, OXA1L, OXCT1, OXNAD1, P2RX5, P2RY10, P2RY14, P4HA1, P4HB, PAAF1, PACC1, PAF1, PAIP2, PAK1IP1, PAM, PAPSS1, PARL, PARP1, PARP10, PARP14, PARP2, PARP4, PARP9, PBDC1, PBRM1, PBXIP1, PCID2, PCIF1, PCK2, PCMT1, PCNA, PCNP, PCSK7, PDCD1, PDCD4, PDE3B, PDE4B, PDE6D, PDHA1, PDHB, PDHX, PDIA4, PDIA6, PDK3, PDZD11, PEF1, PELI1, PEPD, PEX11B, PEX2, PEX3, PFKFB3, PFKL, PFKP, PGAM1, PGD, PGK1, PGM1, PGM2, PGM3, PGRMC1, PHB1, PHB2, PHF1, PHF20L1, PHF3, PHIP, PHLDA1, PHTF1, PHYKPL, PI4KB, PIAS1, PIAS3, PIBF1, PIGB, PIGC, PIGH, PIGK, PIGT, PIGU, PIGV, PIH1D1, PIK3AP1, PIK3IP1, PIK3R1, PIK3R4, PIK3R5, PIM1, PIM2, PIP4K2C, PIP4P1, PITHD1, PITPNB, PITRM1, PJA1, PLAA, PLAAT4, PLAUR, PLD3, PLEK, PLEKHF1, PLEKHF2, PLIN2, PLK3, PLPBP, PLPP2, PLRG1, PLSCR1, PMAIP1, PMPCA, PMPCB, PNISR, PNMA1, PNO1, PNP, PNPLA8, PNRC2, POGK, POGLUT1, POLD2, POLDIP2, POLDIP3, POLE3, POLR1B, POLR2B, POLR2D, POLR2G, POLR3C, POMGNT1, POMT1, POR, PPA1, PPCS, PPIF, PPIL1, PPIL4, PPM1D, PPM1G, PPME1, PPP1CC, PPP1R15A, PPP1R7, PPP2R1A, PPP2R5A, PPP2R5D, PPP3CC, PPP6C, PPRC1, PPT1, PRCP, PRDX3, PRDX6, PREB, PREP, PRF1, PRKACB, PRKAR1A, PRKCQ, PRKDC, PRKRA, PRMT5, PRMT7, PRNP, PRORP, PROSER1, PRPF3, PRPF31, PRPF4, PRPF40A, PRPSAP2, PRRC1, PSAP, PSAT1, PSEN1, PSEN2, PSMA4, PSMA6, PSMB1, PSMB5, PSMB7, PSMB8, PSMC2, PSMC3, PSMC5, PSMD1, PSMD10, PSMD11, PSMD13, PSMD14, PSMD2, PSMD4, PSMD5, PSMD6, PSMD7, PSMD8, PSME3, PSMG1, PSPC1, PTCD3, PTGER2, PTGER4, PTGES3, PTP4A1, PTPN22, PTPN4, PTPN6, PTPN7, PTPN9, PTTG1IP, PUDP, PWP1, PWP2, PXK, QDPR, QRICH1, R3HCC1, R3HCC1L, RAB10, RAB1A, RAB24, RAB29, RAB33A, RAB5A, RAB6A, RAB7A, RAB9A, RABGGTA, RAD50, RAE1, RAF1, RALB, RALGAPA2, RANGAP1, RARG, RARS1, RASSF1, RASSF5, RASSF7, RB1CC1, RBBP7, RBCK1, RBL2, RBM10, RBM18, RBM22, RBM25, RBM3, RBM5, RBPJ, RCAN2, RCN2, RECQL, REEP5, REPS1, RESF1, REST, RFC4, RFX3, RFX5, RGS1, RGS14, RGS16, RGS2, RHBDD1, RHBDD2, RHEB, RHNO1, RHOG, RHOT1, RIC8A, RIGI, RILPL2, RIMOC1, RINT1, RIOK1, RIOX2, RIPK2, RIT1, RITA1, RLF, RMDN3, RMP64, RNASEH2B, RNF10, RNF114, RNF13, RNF138, RNF139, RNF185, RNF19A, RNF20, RNF25, RNF34, RNF40, RNF41, RNF6, RNFT1, RNH1, RORA, RPA1, RPA2, RPL4, RPN1, RPN2, RPS4Y1, RPS6KA1, RPS6KA5, RPUSD4, RRAGA, RRAS2, RRM1, RRP36, RRP9, RSAD1, RSAD2, RSL1D1, RSRP1, RSU1, RTCB, RTF2, RTN3, RTP4, RTRAF, RUVBL1, S1PR1, S1PR4, S1PR5, SAAL1, SACM1L, SAE1, SAMD3, SAMD9, SAMD9L, SAMM50, SAMSN1, SARAF, SART3, SAT1, SATB1, SAYSD1, SBDS, SC5D, SCAF4, SCAMP2, SCAP, SCAPER, SCCPDH, SCFD1, SCOC, SCRN1, SCRN2, SCYL1, SCYL2, SDAD1, SDCBP, SDHA, SEC11A, SEC13, SEC23B, SEC23IP, SEC24C, SEC24D, SEC31A, SEC61A1, SECISBP2L, SEH1L, SELENOS, SELL, SELPLG, SEPHS1, SEPHS2, SERINC1, SERINC3, SERPINB1, SERPINB6, SERPINB8, SESN1, SETD2, SETD3, SETX, SF3A3, SF3B1, SGF29, SGK1, SGSM3, SH2D1A, SH2D3C, SH3BGRL, SH3KBP1, SHMT2, SHPRH, SIGMAR1, SIRAL1, SKAP1, SKIC2, SKIC8, SLA, SLA2, SLAMF1, SLAMF7, SLBP, SLC10A3, SLC1A4, SLC1A5, SLC20A1, SLC25A1, SLC25A11, SLC25A17, SLC25A19, SLC25A24, SLC25A3, SLC25A38, SLC25A39, SLC25A4, SLC25A44, SLC25A46, SLC25A6, SLC27A2, SLC2A1, SLC2A3, SLC35A1, SLC35A4, SLC35A5, SLC35B1, SLC35B2, SLC35H1, SLC36A4, SLC37A3, SLC38A1, SLC38A2, SLC38A5, SLC39A1, SLC39A13, SLC39A6, SLC39A7, SLC39A8, SLC39A9, SLC3A2, SLC44A2, SLC4A10, SLC4A1AP, SLC52A2, SLC61A1, SLC66A3, SLC9B2, SLC9D1, SLCO4A1, SMAP2, SMARCAL1, SMARCC1, SMC2, SMC3, SMC4, SMCHD1, SMG5, SMIM15, SMIM30, SMS, SMYD2, SNAP23, SNAP47, SNAPC5, SND1, SNRK, SNRNP40, SNW1, SNX11, SNX17, SNX2, SNX20, SNX3, SNX4, SNX6, SNX9, SOCS2, SOCS3, SORL1, SP100, SP110, SPAG7, SPEN, SPHK1, SPIDR, SPOCK2, SPPL2A, SPRTN, SPRYD3, SQLE, SREK1, SRP54, SRP68, SRP72, SRPRB, SRRT, SRSF3, SRSF4, SSR1, SSR2, ST6GALNAC6, STAM, STAMBP, STARD3NL, STARD7, STAT1, STAT2, STAT3, STAT4, STAT5A, STAT6, STING1, STIP1, STK17A, STK40, STMN1, STN1, STOM, STOML2, STRAP, STT3B, STX11, STX12, STX17, STX18, SUCLA2, SUCLG1, SUCO, SUGP1, SUMO1, SUPT16H, SUPT20H, SUPT7L, SURF1, SURF4, SYNCRIP, SYNE1, SYNE2, SYNGR2, SYPL1, SYS1, SYTL2, SYTL3, TACC1, TADA1, TAF12, TAF3, TAF7, TAF9, TAF9B, TAGAP, TAGLN2, TALDO1, TAMM41, TANK, TAPBPL, TARS1, TASP1, TAX1BP1, TAX1BP3, TBC1D23, TBCC, TBCD, TBK1, TBL2, TBPL1, TCF12, TCF25, TCIRG1, TCP1, TCTN3, TDP1, TDP2, TDRD7, TDRKH, TEFM, TENT2, TERF2IP, TET2, TEX30, TFG, TFIP11, TFRC, TGIF1, THAP1, THEMIS, THOC1, THUMPD1, THYN1, TIFA, TIGAR, TIGIT, TIMCC, TIMM17A, TIMM22, TIMMDC1, TIMP1, TINF2, TIPARP, TIPRL, TKT, TM2D2, TM2D3, TM9SF2, TM9SF3, TM9SF4, TMBIM1, TMCO1, TMED10, TMED3, TMED9, TMEM106C, TMEM109, TMEM11, TMEM115, TMEM123, TMEM131L, TMEM140, TMEM161A, TMEM165, TMEM185B, TMEM203, TMEM204, TMEM214, TMEM219, TMEM222, TMEM230, TMEM248, TMEM273, TMEM38B, TMEM39A, TMEM43, TMEM50A, TMEM50B, TMEM59, TMEM60, TMEM63A, TMEM69, TMEM70, TMEM71, TMEM87A, TMEM9, TMEM9B, TMF1, TMX2, TNF, TNFAIP1, TNFAIP3, TNFAIP8, TNFRSF18, TNFRSF1B, TNFRSF9, TNFSF10, TNFSF8, TNIP2, TNKS2, TNPO3, TOMM34, TOR1A, TOR3A, TOX, TP53RK, TPD52L2, TPGS2, TPM4, TPP1, TPR, TPST2, TRAF1, TRAF2, TRAF3IP3, TRAF6, TRAFD1, TRANK1, TRAPPC4, TRAPPC8, TRAT1, TRIAP1, TRIM21, TRIM26, TRIM27, TRIM32, TRIM44, TRMO, TRMT1, TRMT11, TRMT13, TRMT1L, TRMT6, TRNT1, TRPC4AP, TRPV2, TRUB2, TSC22D3, TSEN54, TSG101, TSN, TSPAN3, TSPYL2, TSPYL4, TSR2, TTC14, TTC27, TTC33, TTC38, TTC4, TTI1, TUBA4A, TUBB, TUBB4B, TUBE1, TUFM, TUT7, TXK, TXNDC11, TXNDC9, TXNIP, TXNRD1, TYW1, UAP1, UBA3, UBA5, UBA7, UBAC2, UBAP2L, UBE2D1, UBE2F, UBE2J1, UBE2L3, UBE2L6, UBE2N, UBE3A, UBL4A, UBL7, UBLCP1, UBQLN1, UBQLN2, UCHL5, UCK1, UCP2, UFD1, UFL1, UFSP2, UGDH, UGP2, ULK3, UMPS, UNC119, UNC13D, UNC45A, UNG, UPP1, UPRT, UQCRC1, UQCRC2, UROD, USB1, USO1, USP1, USP10, USP11, USP14, USP16, USP18, USP3, USP39, USP47, USP48, USP5, USP8, USPL1, UTP18, UTP4, UTRN, VAMP3, VAMP4, VAMP7, VAPA, VAPB, VAV1, VBP1, VCP, VDAC1, VDAC3, VEZT, VIM, VMA22, VMP1, VPS11, VPS13B, VPS18, VPS25, VPS26A, VPS35L, VPS37A, VPS39, VPS45, VPS52, VPS72, VSIR, WARS1, WASHC3, WASHC4, WASHC5, WDFY1, WDR1, WDR13, WDR18, WDR44, WDR46, WDR48, WDR54, WDR75, WDR77, WDR89, WIPI2, WRAP73, WWP2, XAF1, XBP1, XKR8, XPNPEP1, XRCC5, XRCC6, XRN1, YARS1, YIPF1, YPEL5, YTHDF2, YTHDF3, YWHAQ, YY1AP1, ZAP70, ZBED2, ZBED5, ZBTB1, ZBTB16, ZBTB17, ZBTB2, ZBTB32, ZBTB38, ZC3H12A, ZC3H13, ZC3H14, ZCCHC17, ZDHHC13, ZDHHC16, ZDHHC4, ZDHHC6, ZFAND1, ZFAND6, ZFR, ZFYVE21, ZFYVE27, ZGPAT, ZMPSTE24, ZMYND11, ZNF143, ZNF146, ZNF184, ZNF200, ZNF22, ZNF24, ZNF267, ZNF274, ZNF281, ZNF292, ZNF317, ZNF32, ZNF407, ZNF420, ZNF44, ZNF574, ZNF622, ZNF638, ZNF644, ZNF671, ZNF76, ZNF79, ZNF800, ZNF830, ZPR1, ZSCAN32, ZUP1, ZW10
